Paper: PMC4445818 (part 3 of 3)
Source: Rummagene, which extracts columns of genes from supplementary tables. Genes are given as human symbols even where the study used another organism, and not in the table's order.

Column: 13062_2015_58_MOESM2_ESM.xlsx-SCL_Adjacency_List-Gene_symmbol_for_Protein_A
Genes (77): AKT1, AKT2, AKT3, APAF1, BCL2, BCL2L1, BIRC2, BIRC3, CASP9, CCND1, CCNE1, CDK2, CDK4, CDK6, CDKN1B, CDKN2B, CHUK, CKS1B, COL4A1, COL4A2, CYCS, E2F1, E2F2, E2F3, FHIT, FN1, IKBKB, IKBKG, ITGA2, ITGA2B, ITGA3, ITGA6, ITGAV, ITGB1, LAMA1, LAMA2, LAMA3, LAMA4, LAMA5, LAMB3, LAMC1, LAMC2, MAX, MYC, NFKB1, NFKBIA, NOS2, PIAS1, PIAS2, PIAS3, PIAS4, PIK3CA, PIK3CB, PIK3CD, PIK3CG, PIK3R1, PIK3R2, PIK3R3, PIK3R5, PTEN, PTGS2, PTK2, RARB, RB1, RELA, RXRA, RXRB, RXRG, SKP2, TP53, TRAF1, TRAF2, TRAF3, TRAF4, TRAF5, TRAF6, XIAP

Column: 13062_2015_58_MOESM2_ESM.xlsx-SCL_Adjacency_List-Gene_symmbol_for_Protein_B
Genes (1035): AASDHPPT, AATF, ABL1, ABLIM1, ACTB, ACTL6A, ACTN1, ACTR3B, ADAM12, ADAP1, AFF4, AGAP2, AHR, AIFM1, AKAP13, AKAP8, AKAP8L, AKT1, AKT2, AKTIP, AMBP, ANG, ANKRD2, ANTKMT, ANXA3, APAF1, APBA2, APCS, APEX1, APEX2, APIP, APPL1, APTX, AR, ARAF, ARHGAP1, ARHGAP26, ARHGAP29, ARHGAP32, ARHGDIA, ARHGEF1, ARHGEF2, ARID3A, ARID3B, ARID4A, ARIH2, ARL3, ARPC3, ASCC2, ASXL2, ATF2, ATF3, ATG12, ATG16L1, ATM, ATR, AUP1, AURKA, AVEN, AXL, BABAM2, BAD, BAG1, BAG6, BAHD1, BAK1, BANP, BARD1, BAX, BBC3, BCAM, BCAP31, BCAR1, BCCIP, BCL10, BCL2, BCL2L10, BCL2L11, BCL2L14, BCL3, BCR, BECN1, BID, BIK, BIN1, BIRC5, BIRC7, BLK, BLM, BMF, BMX, BNIP1, BNIP2, BNIP3, BNIP3L, BNIPL, BRAF, BRCA1, BRCA2, BRCC3, BRD2, BRD7, BRD8, BRF1, BTBD2, BTRC, C1QA, CABLES1, CABLES2, CALCOCO2, CANX, CAPN1, CAPN2, CAPNS1, CARD8, CARM1, CASP10, CASP3, CASP4, CASP7, CASP8, CASP8AP2, CASP9, CAV1, CBL, CBLB, CBX1, CBX4, CBX5, CCAR2, CCDC106, CCDC33, CCDC90B, CCL18, CCN1, CCNA1, CCNA2, CCNB1, CCNB3, CCND2, CCND3, CCNDBP1, CCNE1, CCNE2, CCNG1, CCNH, CCNT1, CCNT2, CCR5, CCT5, CD151, CD27, CD28, CD36, CD3E, CD40, CD44, CD46, CD63, CD7, CD81, CD9, CDC14A, CDC14B, CDC25A, CDC25B, CDC37, CDC42, CDC6, CDCA3, CDK15, CDK2, CDK2AP1, CDK4, CDK6, CDK7, CDK9, CDKN1A, CDKN1B, CDKN1C, CDKN2A, CDKN2B, CDKN2C, CDKN2D, CDKN3, CDT1, CEBPA, CEBPB, CEBPD, CEBPZ, CEP126, CFLAR, CHD3, CHEK1, CHGB, CHMP2B, CHN2, CHUK, CIB1, CLNS1A, CNOT7, CNTN2, COIL, COL1A1, COL2A1, COL4A1, COL7A1, COMMD1, COPB2, COPS3, COPS5, COPS6, COX17, COX4I2, CREB1, CREBBP, CREG1, CRK, CRKL, CRP, CRY1, CSF1, CSF1R, CSF2RA, CSK, CSNK2A1, CSNK2A2, CSRP2, CTNNB1, CTPS1, CTSL, CUL1, CUL3, CUX1, CXCL12, CXCR4, CYB5A, CYC1, CYCS, DAG1, DBNL, DCC, DDX24, DDX3X, DGKZ, DHX9, DIABLO, DISC1, DLGAP5, DNMT1, DNMT3A, DNTTIP2, DOCK1, DOK1, DRAP1, DTNB, DVL2, DYNLL1, DYNLL2, E2F1, E2F4, E4F1, EDA2R, EDF1, EEF1A1, EEF2, EFEMP2, EFTUD2, EGF, EGFR, EGR1, EID1, EIF2AK2, EIF2S2, EIF4E2, ELF1, ELF3, ELL, ELOA2, ELP1, ENC1, ENKD1, EP300, EP400, EPB41, EPHA2, EPHA3, EPHA8, EPHB2, EPOR, EPPK1, ERAS, ERBB2, ERBB3, ERBB4, ERCC2, ERCC3, ERCC6, ERH, ERN1, ESR1, ETHE1, EXOC4, EZR, F13A1, F2, FAM107A, FAM120B, FANCA, FANCI, FASLG, FATE1, FBF1, FBL, FBLN1, FBLN2, FBXO2, FBXO28, FBXW11, FBXW7, FCGR2A, FEN1, FES, FGFR2, FGR, FHL2, FKBP8, FLNA, FLNB, FLT4, FOS, FRK, FUS, FXR2, FXYD6, FYN, G3BP2, GAB1, GAB2, GADD45A, GADD45G, GANAB, GAPDH, GCN1, GEMIN4, GFI1, GHR, GIPC1, GIT1, GNAQ, GNL3, GORASP2, GPS2, GRB2, GRB7, GSK3B, GSN, GSPT1, GSTK1, GSTM4, GTF2B, GTF2F1, GTF2H1, GTF2I, GTF2IRD1, GTF3C3, HBA1, HBP1, HCST, HDAC1, HDAC2, HDAC3, HDAC4, HEATR1, HERC5, HEXIM1, HIF1A, HIPK1, HIPK2, HIPK3, HIVEP3, HMGA2, HMGB1, HNF4A, HNRNPC, HOXB7, HRAS, HRK, HSP90AA1, HSP90AB1, HSPA1A, HSPA4, HSPA8, HSPA9, HSPB1, HSPG2, HTRA2, HTT, IARS1, IFI16, IFNAR1, IFT54, IGF1R, IGFBP3, IKBKG, IKZF3, IL15RA, IL17RA, IL1R1, ILK, IMPDH2, INCA1, ING1, ING4, ING5, IPO11, IQGAP2, IRAK1, IRAK2, IRAK3, IRAK4, IRF2, IRF4, IRS1, IRS2, IRS4, ITGA1, ITGA10, ITGA5, ITGA8, ITGA9, ITGB1, ITGB1BP1, ITGB3, ITGB3BP, ITGB5, ITGB6, ITGB7, ITM2B, ITPK1, ITPR1, JAK2, JUN, JUP, KANSL1, KAT2A, KAT2B, KAT5, KAT7, KCNQ1, KHDRBS1, KIAA0408, KIT, KLF5, KMT5A, KPNA2, KPNA3, KPNB1, KRAS, KRT10, L1CAM, LACRT, LAMA1, LAMA4, LCK, LCP2, LEF1, LGALS8, LIN9, LMNA, LNX1, LPA, LRIF1, LTBR, LYL1, LYN, LZTS2, MAD2L1BP, MAGEA11, MAGEB18, MAGED1, MAGI3, MAP2K4, MAP3K1, MAP3K11, MAP3K13, MAP3K14, MAP3K5, MAP3K7, MAP3K8, MAP4K2, MAP4K4, MAP4K5, MAPK1, MAPK10, MAPK14, MAPK3, MAPK8, MAPK8IP1, MAPK8IP3, MAPK9, MAPKAP1, MAPKAPK2, MAST2, MCM4, MCM7, MDC1, MDM2, MDM4, MED1, MED12, MED14, MED17, MED19, MED24, MED31, MEN1, MEP1A, MEP1B, MGA, MIA, MITF, MKLN1, MLH1, MMP1, MNAT1, MNT, MOAP1, MORF4L1, MORF4L2, MPHOSPH6, MRFAP1, MS4A3, MSH2, MSH6, MTA1, MTA2, MTCP1, MTHFD1, MTPN, MVP, MXD1, MXD3, MXD4, MXI1, MYBBP1A, MYBL2, MYC, MYCBP, MYCBP2, MYCL, MYCN, MYO1B, MYOC, MYOD1, NAA25, NAIP, NASP, NAV2, NCF1, NCK2, NCOA1, NCOA2, NCOA3, NCOA6, NCOR1, NCOR2, NDN, NDOR1, NECAP2, NEDD8, NEDD9, NEO1, NEUROD1, NFIX, NFKB1, NFKB2, NFKBIA, NFKBIB, NFKBIE, NFKBIZ, NFYB, NFYC, NGFR, NHERF1, NHERF2, NID1, NID2, NIF3L1, NKRF, NKX2-1, NLRP1, NLRP4, NME1, NMI, NOD1, NOTCH1, NPAS2, NPDC1, NR0B2, NR1H2, NR1H3, NR1H4, NR1I3, NR3C1, NR4A1, NR4A2, NRBF2, NRIP1, NSMCE3, NTAQ1, NTRK1, NUCB1, NUCLEOLIN, NUDT18, NUP205, NUP50, NUP62, NUP93, OGT, ORC1, ORC2, OTUD7B, PA2G4, PAFAH1B3, PAICS, PAK1, PARK7, PARP1, PAX6, PCDHA4, PCED1A, PCNA, PDGFRB, PDPK1, PDS5A, PECAM1, PELI3, PELP1, PFAS, PFDN5, PGR, PHB1, PIAS1, PIK3CA, PIK3CB, PIK3CD, PIK3CG, PIN1, PIR, PKD1, PKIB, PKN2, PLAGL1, PLAT, PLCG1, PLEKHF2, PLG, PLK3, PLXNA1, PLXNB1, PMAIP1, PML, POLA1, POLE, POLR2A, POM121, POU2F1, PPA1, PPARA, PPARG, PPARGC1A, PPM1B, PPP1CA, PPP1CB, PPP1R13L, PPP2CA, PPP2CB, PPP2R5A, PPP3CA, PPP4C, PRDM2, PRDX3, PRKCA, PRKCE, PRKCH, PRKCQ, PRKCZ, PRKDC, PRKN, PRKRA, PRMT1, PRPF8, PSEN1, PSEN2, PSMB5, PSMC1, PSMC2, PSMC3, PSMD1, PSMD11, PSMD12, PSMD13, PSMD3, PSMD7, PSME3, PSMF1, PTGS2, PTK2, PTN, PTP4A3, PTPA, PTPN11, PTPN13, PTPN6, PTTG1, PURA, PXN, RAB4A, RAB8B, RABIF, RAC1, RACK1, RAD23A, RAD51, RAD9A, RADIL, RAF1, RARA, RASD2, RASGRP3, RB1, RB1CC1, RBBP4, RBBP5, RBBP7, RBBP8, RBBP9, RBL1, RBL2, RBM4, RBX1, RCHY1, REG3A, REL, RELA, RELB, RFC1, RFX3, RGS14, RIBC2, RICTOR, RING1, RIPK1, RIPK2, RIPK3, RNF25, RNF8, RPA1, RPL11, RPRM, RPS6KA1, RPS6KB1, RRAS, RRAS2, RRM2, RRM2B, RSF1, RTN1, RTN4, RUVBL1, RUVBL2, RXRA, RYBP, S100A4, S100A8, S100B, SAP130, SAT1, SDC2, SELE, SERPINB2, SERPINB8, SERPINB9, SERTAD1, SETD5, SETDB1, SF3B1, SFN, SH3KBP1, SH3RF1, SHB, SHC1, SIAH2, SIGIRR, SKP1, SKP2, SLC3A2, SMAD2, SMAD3, SMAD4, SMAD6, SMAD7, SMARCA2, SMARCA4, SMARCB1, SMARCC1, SMC1A, SMC3, SMN1, SNAPC1, SNAPC3, SNAPIN, SNRNP200, SNRPN, SNW1, SOCS2, SOD1, SORT1, SOX30, SP1, SP2, SP3, SP4, SPAG9, SPATA2, SPDYA, SPG21, SPHK1, SPIB, SPNS1, SPOP, SPRY2, SQSTM1, SRC, SRF, STAB2, STAT1, STAT3, STAT4, STAT6, STK11, STRADB, STUB1, STX5, SULT1E1, SUMO1, SUMO4, SUPT3H, SUV39H1, SYK, SYN1, TAB1, TAB2, TAB3, TADA2A, TADA3, TAF1, TAF10, TAF11, TAF12, TAF1A, TAF1B, TAF1C, TAF4B, TAF5, TAF5L, TAF6, TAF6L, TAF9, TANK, TAOK3, TARS1, TAX1BP1, TBK1, TBP, TCEA2, TCF3, TCL1A, TCL1B, TDG, TDP2, TEAD1, TEAD3, TEC, TEP1, TERT, TFAP2A, TFAP2C, TFDP1, TFDP2, TFE3, TGFB1I1, TGFBI, TGFBR1, TGM2, TGOLN2, THAP7, THAP8, THEM4, THOC1, THRA, THRB, TIAM1, TIFA, TJP2, TK1, TLE1, TLE5, TLN1, TMBIM6, TMPO, TMPRSS3, TNC, TNF, TNFAIP3, TNFRSF11A, TNFRSF12A, TNFRSF13B, TNFRSF14, TNFRSF17, TNFRSF18, TNFRSF1A, TNFRSF1B, TNFRSF4, TNFRSF8, TNFRSF9, TNFSF14, TNFSF9, TNIK, TNIP2, TNIP3, TOMM20, TOP1, TOP2A, TOP2B, TOPBP1, TOPORS, TP53, TP53BP1, TP53BP2, TP53INP1, TP53RK, TP73, TRADD, TRAF1, TRAF2, TRAF3IP2, TRAF6, TRAIP, TRAP1, TRIB3, TRIM24, TRIM31, TRIM37, TRIP11, TRIP6, TRPC4AP, TRPT1, TRRAP, TSC1, TSC2, TSC22D1, TSC22D3, TSG101, TSHR, TSPAN4, TUBA1B, TUBB2A, TWIST1, TXN, TYRO3, UBB, UBC, UBE2A, UBE2E3, UBE2I, UBE2L3, UBE2M, UBE2N, UBQLN4, UBR1, UBTF, UBXN11, UCHL1, UNC119, UNC5CL, UQCRC1, USP2, USP4, USP53, USP7, UTP14A, VARS1, VAV1, VCP, VDAC1, VDR, VHL, VRK1, VTA1, WAS, WASHC3, WDR33, WNK1, WRAP73, WRN, WT1, WWOX, XAF1, XPO1, XRCC1, XRCC6, YBX1, YES1, YJU2B, YWHAB, YWHAQ, YWHAZ, YY1, ZBTB16, ZBTB17, ZBTB25, ZBTB43, ZCCHC10, ZFAND5, ZFAND6, ZHX1, ZMIZ1, ZNF148, ZNF205, ZNF24, ZNF646, ZNF675, ZRANB1

Column: 13062_2015_58_MOESM2_ESM.xlsx-Thyroid_Adjacency_List-Gene_symmbol_for_Protein_A
Genes (27): BRAF, CCDC6, CCND1, CDH1, CTNNB1, HRAS, KRAS, LEF1, MAP2K1, MAP2K2, MAPK1, MAPK3, MYC, NCOA4, NRAS, NTRK1, PAX8, PPARG, RET, RXRA, RXRB, RXRG, TCF7L2, TFG, TP53, TPM3, TPR

Column: 13062_2015_58_MOESM2_ESM.xlsx-Thyroid_Adjacency_List-Gene_symmbol_for_Protein_A_1
Genes (566): ABL1, ACP1, ACTB, ACTG1, ACTL6A, ACTN1, ADAM17, AFDN, AJAP1, AKAP13, AKAP8, AKT1, ALX4, ALYREF, ANAPC1, ANAPC11, ANAPC4, ANAPC7, ANKRD2, ANTKMT, ANXA3, APC, APC2, APEX1, APTX, AR, ARAF, ARHGAP32, ARHGEF1, ARHGEF2, ARIH2, ARL15, ARL3, ATF2, ATF3, ATM, ATP1A1, ATR, AURKA, AXIN1, AXIN2, BABAM2, BAK1, BARD1, BCL2, BCL3, BCR, BLM, BOC, BRCA1, BRCA2, BRCC3, BRD8, BRF1, BTBD2, C1QBP, CA9, CABLES1, CABLES2, CACYBP, CARM1, CASP9, CAV1, CBLL1, CBY1, CCAR2, CCDC106, CCL18, CCNA2, CCNDBP1, CCNG1, CCNH, CCNT1, CCT5, CDC14A, CDC14B, CDC16, CDC23, CDC26, CDC27, CDC42, CDC6, CDH1, CDH11, CDH17, CDH2, CDH3, CDH5, CDH7, CDH8, CDH9, CDK2, CDK4, CDK5R1, CDK6, CDK7, CDK9, CDKN1A, CDKN1B, CDKN1C, CDKN2A, CDKN2C, CDON, CEBPA, CEBPB, CEBPZ, CEP126, CHD3, CHD8, CHEK1, CHUK, COPS5, COX17, CREB1, CREBBP, CRK, CRMP1, CSE1L, CTNNA1, CTNNA3, CTNNBIP1, CTNND1, CTSL, DCC, DDX24, DGKZ, DLG5, DNMT3A, DNTTIP2, DOK1, DOK2, DOK4, DOK5, DOK6, DSC3, DUSP1, DUSP16, DUSP22, DUSP3, DUSP4, DUSP5, DUSP6, DVL1, DVL2, DVL3, DYRK1B, E4F1, EDF1, EEF2, EFEMP2, EFTUD2, EGFR, EGR1, EIF2AK2, EIF2S2, EIF4A2, ELK1, ELL, EP300, EP400, EPB42, EPHA3, ERBB2, ERBIN, ERCC2, ERCC3, ERCC6, ERG28, ERH, ESR1, ETV1, EXOC4, EZR, FABP1, FANCI, FBXW7, FER, FHL2, FRS2, FUS, FXYD6, FYN, GADD45A, GADD45G, GATA4, GBP2, GCN1, GEMIN4, GFRA1, GIPC1, GMFB, GNA12, GNA13, GNL3, GPRASP1, GPS2, GPSM2, GRB10, GRB2, GRB7, GSK3B, GSTM4, GTF2B, GTF2F1, GTF2H1, GTF2I, GTF3C3, HDAC1, HDAC2, HDAC3, HDAC4, HEATR1, HERC5, HIF1A, HIPK1, HIPK2, HIPK3, HMGB1, HNF4A, HNRNPC, HRAS, HSP90AA1, HSPA4, HSPA8, HSPA9, HSPB1, HTT, IER3, IFI16, IGFBP3, IKBKB, IKZF3, ING1, ING4, ING5, INSR, IQGAP1, ITGAE, ITGB3BP, JUN, JUP, KAT2A, KAT2B, KAT5, KAT7, KPNB1, KRT8, KSR2, KXD1, LAMA4, LAMTOR3, LEF1, LGALS1, LGALS9, LYN, MAD2L1BP, MAD2L2, MAGEB18, MAGI1, MAP2K3, MAP3K1, MAP3K4, MAP3K8, MAPK1, MAPK10, MAPK14, MAPK3, MAPK8, MAPK8IP3, MAPK9, MAPKAPK2, MATK, MAX, MCC, MCM7, MDC1, MDM2, MDM4, MED1, MED12, MED14, MED17, MED24, MET, MITF, MKLN1, MKNK1, MKNK2, MLH1, MNAT1, MPHOSPH6, MRAS, MSH2, MSH6, MTA1, MTA2, MUC1, MYBBP1A, MYCBP, MYCBP2, MYO1B, MYO7A, MYOD1, NCOA1, NCOA2, NCOA3, NCOA6, NDN, NEDD8, NEDD9, NEK2, NEUROD1, NF1, NFE2L2, NFKB1, NFKBIA, NFKBIB, NFYB, NFYC, NGF, NHERF1, NKX2-1, NLK, NMI, NOTCH1, NPAS2, NPDC1, NR0B2, NR1H2, NR1H3, NR1H4, NR1I3, NR3C1, NR4A1, NR5A1, NRBF2, NRIP1, NRTN, NTF3, NUCLEOLIN, NUP107, NUP153, NUP205, NUP93, NUP98, PAFAH1B3, PARP1, PCDHA4, PCNA, PDE6D, PDLIM7, PDS5A, PEA15, PEBP1, PEBP4, PECAM1, PFDN5, PHB1, PHB2, PIAS1, PIAS2, PIAS4, PIK3CA, PIK3CD, PIK3CG, PIK3R1, PIN1, PKP4, PLAGL1, PLCE1, PLCG1, PLK3, PLSCR1, PML, POLA1, POLE, POLR2A, POU2F1, PPA1, PPARA, PPARG, PPARGC1A, PPP1R13L, PPP4C, PRKCE, PRKDC, PRKRA, PRMT1, PRPF8, PSEN1, PSMD11, PSME3, PTEN, PTGS2, PTK2, PTPN1, PTPN13, PTPN14, PTPN5, PTPN7, PTPRF, PTPRJ, PTPRK, PTPRR, PTPRU, PTPRZ1, PTTG1, RAB4A, RAB8B, RAD51, RAF1, RALGDS, RAP1A, RAP1GAP, RAP1GDS1, RARA, RASA1, RASGRF1, RASIP1, RASSF1, RASSF2, RASSF5, RB1, RBL1, RBX1, RCHY1, RELA, RFC1, RGL2, RGL4, RGS19, RIN1, RNF8, RPA1, RPL11, RPS6KA1, RPS6KA2, RPS6KA3, RPS6KA4, RRM2, RRM2B, RUNX1, RUNX2, RUVBL1, RUVBL2, RXRA, S100A4, S100A8, S100B, SAP130, SAT1, SERPINB9, SFN, SH2B1, SHC1, SHC3, SHOC2, SKP1, SMAD2, SMAD3, SMAD4, SMAD7, SMARCA4, SMARCB1, SMARCC1, SMN1, SNCA, SNCG, SNRNP200, SNRPE, SNRPN, SORBS3, SOS1, SP1, SPIB, SPOP, SRC, SREBF2, SRF, STAT3, STAT5A, STK11, STX5, SULT1E1, SUMO1, SUPT3H, TADA2A, TADA3, TAF1, TAF10, TAF12, TAF1A, TAF1B, TAF1C, TAF5, TAF5L, TAF6L, TAF9, TBL1X, TBP, TCF4, TCF7L1, TCF7L2, TDG, TEP1, TFAP2A, TFAP2C, TFDP1, TFPT, TGFBR2, TH, THAP8, THRA, THRB, TIAM1, TK1, TLE1, TMPRSS3, TNIP1, TOB1, TOP1, TOP2A, TOP2B, TOPORS, TP53BP1, TP53BP2, TP53INP1, TP53RK, TP73, TRAF6, TRIM24, TRRAP, TSC2, TSG101, TTC1, UBB, UBC, UBE2A, UBE2I, UBQLN4, UBR5, UBTF, USP7, USP9X, VAV1, VCL, VDR, VEZT, VRK1, WDR33, WRN, WT1, WWOX, XRCC1, YBX1, YES1, YWHAB, YWHAG, YWHAQ, YWHAZ, YY1, ZBTB17, ZCCHC10, ZMIZ1, ZNF148, ZNF24
